Gene lists read by software from the paper's tables and supplementary files (Rummagene). Names were converted to human gene symbols, whatever the organism studied; row order is not kept.

Genes (34): B2M, MX2, AGRN, APOBEC3C, STAT2, OAS3, CCR7, ISG15, GAPDH, OAS2, TP63, LTK, RNASE2, IRF7, HERC5, CAMP, LY6E, IFI44, CIC, OASL, IFIT1, PLSCR1, MX1, AICDA, C2, IL1R2, XAF1, IFI44L, TAP1, LGALS3BP, ACTB, SIGLEC1, OAS1, IFI35
Column: Table_1.xlsx-Sheet1-Unnamed_1
Caption: (5, 6, 29–31), we have designed a consensus panel of 44 IFN-inducible transcripts ( **Supplementary Table 1**)  (related to Figure 1): IFN profiling. IFN biosignature profiling. Fluidigm multiplex qPCR measured 44 transcripts. Transcripts were chosen based on a literature query for transcript profiling of bulk PBMCs or magnetically sorted immune subsets from SLE patients  Click here for additional data file

Paper: PMC8851522
